Gene lists read by software from the paper's tables and supplementary files (Rummagene). Names were converted to human gene symbols, whatever the organism studied; row order is not kept.

Genes (19): BMP1, CDH1, CHGA, GATA4, GNAI1, IL11, PLAU, PRKX, SEMA3G, SEMA6D, SREBF2, TACR1, TEK, THRB, TMSB4Y, TNIP1, TSLP, VAV3, VIM
Column: Table_1.docx-0-Control_siRNA
Caption: Lipofectamine 2000 reagent (Invitrogen, CA, USA). All the siRNA primer sequences were listed in **Table S1**  Click here for additional data file

Paper: PMC9352939
